Source: Rummagene, which extracts columns of genes from supplementary tables. Genes are given as human symbols even where the study used another organism, and not in the table's order.

Genes (6): ACTB YWHAZ TBP GUSB GAPDH PPIA
Column: 1471-2199-15-11-S1.docx-1-Primer
Caption: RNA purity was validated by excluding protein contamination with absorbance ratios of **1**  Additional file 1: Table S1RNA Quality. Table S2. Primer Quality. Figure S1. Dissociation Curves  Click here for file

Genes (6): TBP YWHAZ GAPDH PPIA GUSB RPL13
Column: 1471-2199-15-11.nxml--Gene_name
Caption: treatment. The RG candidates with a large bias, an intergroup SD reaching or exceeding 0.**2**  Step two of elimination, showing ASC and BMSC reference gene intergroup variationsGAPDHGUSBPPIARPL13TBPYWHAZ

Paper: PMC4045907
